Paper: PMC6861000
Source: Rummagene, which extracts columns of genes from supplementary tables. Genes are given as human symbols even where the study used another organism, and not in the table's order.

Column: pone.0225073.s001.docx-3-Gene_ID
Caption: in pansteatitis were involved in apoptosis, leptin and NFκB signaling pathways (Figs A–C in **S1 File**)  (DOCX)  Click here for additional data file
Genes (63): FABP5, GAB1, CDKL2, CAVIN2, BMPR2, SLC6A6, ITGA1, SEC61A1, PPP1CB, PPARG, VCAM1, TNFRSF21, ARPC2, HSPD1, RAC1, MYH9, CD36, PFN1, GAS2, VCL, CD74, YWHAH, SGK1, HSP90B1, MFGE8, PIK3C2A, PIK3R1, FGL2, IL1R1, SLC25A5, TNIP1, IGF1R, DECR1, BICD2, HMGB1, MYL6, SPTAN1, TNC, TMBIM6, IL6ST, IGFBP4, CTNNB1, SDC2, NFIL3, STAT3, JAK1, CRP, TGFBR2, CFD, CATSPERB, SERPING1, FASN, HDLBP, SLC25A13, PTGDS, ITGB1, SEC61G, ST6GALNAC3, TNFAIP2, NR3C1, PDCD5, MYH10, FKBP4

Column: pone.0225073.s001.docx-4-Gene_ID
Caption: in pansteatitis were involved in apoptosis, leptin and NFκB signaling pathways (Figs A–C in **S1 File**)  (DOCX)  Click here for additional data file
Genes (5): SGPP2, COL3A1, ITGB5, COL21A1, DMRT1
